Paper: PMC8645783
Gene lists read by software from the paper's tables and supplementary files (Rummagene). Names were converted to human gene symbols, whatever the organism studied; row order is not kept.

Column: main.nxml--S_cerevisiae
Caption: is quite different from their orthologs in S. cerevisiae, yet they show similar functionality (**Table 1**)  Typical DNA damage checkpoint and repair genes in S. cerevisiae and C. albicansDDC2/LCD1DDC1RAD17MEC3RAD24DPB11DNA2MRE11RAD50
Genes (4): DNA2, MRE11, RAD17, RAD50
